Paper: PMC5828216
Source: Rummagene, which extracts columns of genes from supplementary tables. Genes are given as human symbols even where the study used another organism, and not in the table's order.

Column: oncotarget-09-10402-s002.xlsx-Target_miRTarBase-TargetGene
Genes (19): GNAI1, NRP1, AQP4, AQP1, RAC1, TRPC5, IGF1R, BANP, SMARCC1, MAPK1, BMI1, PTEN, POLR3D, ARF1, MCL1, HSPB6, ITGB3, TFRC, NFATC3

Column: oncotarget-09-10402-s002.xlsx-Target_miRWalk-Gene
Genes (1154): CYTH1, SERINC3, SLC1A4, LIMCH1, SRSF6, CALN1, MDC1, SLC16A14, SMOC1, SLC10A3, ARHGEF6, NFATC2, PSME3, TLL1, MAT2A, ZNF197, TRIM13, PIWIL2, IL17RA, RRP1B, SND1, TUB, KIF26A, TMEM121B, RHO, ARHGEF12, HP1BP3, PROS1, SMIM3, ELK4, TAL1, PPCDC, ATRNL1, ACAP2, DYNLT3, KDM7A, TMPRSS13, YWHAG, DHDDS, ESR1, MEGF9, TMEM230, MAFG, ACBD3, NUP50, FADS2, AR, PRKAB2, NMNAT2, SMG1, RAD51, SEC63, DLGAP4, DLG2, CACNA1E, TEX261, ATXN3, MIER1, ZNF436, BPNT1, TMEM123, DRC4, MTHFSD, NRL, UBR2, RNF24, ZBTB10, PHF1, SLC7A11, CAVIN1, DTD1, SEC14L1, TBC1D4, SLC46A1, ZC3H12C, TMEM231, CREB3L2, VEPH1, CAPRIN1, ATP6V1A, PLEKHB2, TFE3, HDX, ST8SIA2, PTGFRN, CSRNP2, HECA, RSL1D1, LYNX1, DAZ1, STK38, OTUD3, MLF1, KMT2E, TAF5, ERBB4, MLLT6, TMTC1, CNKSR2, MAU2, SLC7A8, CYB5D2, GALNT10, CDCA7, SGPL1, NUS1, POLE3, CDS1, CFLAR, STAMBP, ATP6V1C1, NXT2, BANF1, VPS37B, SOX4, YWHAZ, SLC25A26, GNA12, DISC1, CRTC3, DLGAP2, DZIP1, MYOCD, STOX2, BHLHE40, TOX, NANOS1, PPP3R1, MAPK9, MED22, KCNQ4, ZBTB21, MLEC, PPARA, SRSF7, JAK2, PCDHA6, XK, RFX1, ZNF559-ZNF177, PDXDC1, IGF2BP3, ZHX3, TRANK1, PPT1, TNKS, LEPROT, ZNF2, ALX4, SF3A1, RAB18, ZNF148, RTL6, EGFR, ARHGAP5, KAT6B, VMA21, PTGDR, SRGAP2, DIP2A, RAB39B, USB1, LATS1, PCGF3, MITF, FBXO45, SUSD6, AFF4, PRSS16, RO60, AMER1, GRIA1, ATRX, GRIN2A, SMAD9, CALCR, REEP3, CMTM4, ZNF518B, YIPF6, NR3C2, SCN1A, KLF7, LIX1, TRAF1, ERMN, WLS, TMEM150C, LIFR, FYB1, LETMD1, TAP2, ARHGAP26, PLEC, SLC26A2, RHOG, PRELP, L3MBTL1, MRPS25, CAMTA2, KCNIP3, HIPK1, TMEM144, TLCD5, KLHL36, GJC1, CDC50A, TDG, TDP1, GREB1, KLF13, ENTPD4, PRCC, FRAS1, ZDBF2, LRATD2, SHCBP1, CANX, TMEM47, RWDD4, PAX6, CACNB4, PLS1, SMUG1, VCPIP1, CBX3, EDEM1, SLC39A14, GCNT4, MASTL, HELZ, TMEM33, RAPH1, CREB5, PHF6, FAIM2, MTM1, FBXW7, REEP2, FZD3, ASAP1, ABHD13, LAPTM4A, SPRING1, C6orf120, PLXNA4, VPS53, ATP2A2, RIMOC1, TNRC6B, KPNA6, ULK2, ZC3H7B, EIF5, ZNF33A, NR1D2, HIPK2, UBE2D3, MRPL22, GLUD1, ENTREP2, CASP2, GRHL2, TSPYL5, HTRA1, GNAZ, GCSAM, EAF1, PRKCG, RAD23B, FAM168A, HSPA12A, PCSK2, ROBO2, PTGER3, RAP1A, H2BC21, NCDN, KIAA1549L, ABHD2, BANP, SCD, SGCB, TCAIM, NFAT5, GNAI2, SCN2A, MYT1L, TMEM255A, RTP1, NKIRAS2, TOMM70, VIM, FAF2, CX3CR1, CHTF8, TRIM52, SRPK1, NGB, NLN, ARID1A, RNF43, SWAP70, ANKS1A, BAIAP3, TPD52L2, PNRC2, NFIX, NSMF, SGMS2, CDK5R1, SUB1, STIM2, PLEKHF2, IDE, ZIC3, TNFRSF11A, KLF3, CYTIP, KIF5C, VSIG4, DDX42, MAPT, SLC2A14, H3-3B, LMLN, NOL4L, GATD3, TMEM248, ELOC, DBF4, ARK2N, ZNF470, MSRB3, RBFOX2, CACNA1I, GPM6B, THAP6, ANKH, C1orf21, PPARGC1B, CTDSP1, N4BP1, GABRG1, PSD3, MRPL35, TGIF2, GLI3, PML, TYW5, TSPAN18, VLDLR, DRC11, RIMS4, UBE2G1, IL6R, ZRANB2, CAMK2A, DSTYK, SYNM, FOSL1, RUNX1T1, PLK2, BCAP29, YTHDC1, LUZP1, XPO1, LEF1, FYTTD1, MAPK1, ADARB1, DAGLA, SMURF1, NRP1, MYSM1, DGKE, KCTD10, ZDHHC16, PRR14L, XPNPEP3, TMF1, SLC9A2, CHD4, LIN28A, NCOA7, PHEX, GFRA1, TGOLN2, FAM89A, EXOC5, DERL1, HOXA5, TMT1A, STK4, SLC8A1, SLC35B4, SKA3, PLCXD3, CNOT6, RAB23, ARNT, TFRC, VASH1, CD93, ZER1, HOXA3, MYEF2, PLAG1, ASB7, LEPR, FLRT3, ABCA2, GP2, PSMD7, BASP1, LYRM7, STYX, MBNL3, ARID5B, STEAP2, EPB41, YWHAH, CHEK1, SLC2A13, NDUFA10, ATAD2B, SMU1, ZNF462, KLHL14, IFT57, IRGQ, RPS6KA1, MECP2, NUFIP2, ACP3, ZFP90, AQP1, CGGBP1, MAX, ITCH, TMEM43, KIF3C, TEAD1, MINDY2, GGA3, KDM1B, IGF1R, MDFIC, NAMPT, SLC2A3, RAB27A, RBM20, TWF1, LDB3, HDAC9, SEZ6L, IKZF1, RUFY2, GPIHBP1, PHF19, HUNK, TECTA, ITGAX, PCGF5, E2F2, ATG14, CREBRF, FAM199X, ASB8, RTKN2, POU3F2, PAQR5, PRKG1, FAM163A, RAPGEF3, APCDD1L, GNS, NCAM1, STK35, SIDT1, IGF2BP1, BMP3, SEMA3C, TSPAN3, RIOK3, RNF185, CCSER2, SELENON, NPTN, PPM1A, EIF2B1, EIF4EBP2, TBX3, ST7, STAT5B, LARP1B, PRP4K, CEP85, EIF4B, VDAC1, HLCS, POLR3H, RASGRF2, NEXMIF, RBPJ, ABLIM1, CBX5, SYNRG, DTNA, SRGAP1, CTSC, KIAA0319, TENT4B, PER2, SLIT3, TRIOBP, RC3H2, PIK3CD, NFIA, SLCO1A2, PPM1F, SLC18A1, EPN2, SEMA6A, TRPM8, CTSB, IRF2BP2, TBL1X, ZDHHC14, MAP3K13, TECPR2, FOXN3, CCDC149, RABL3, SPRY4, DAZ2, RRN3, CERS6, PGM3, PPP2R2C, TBCD, WDR26, XIAP, FUT4, TMEM268, FLRT2, KRTAP24-1, SERBP1, SMG7, MARF1, EXO1, SMAD4, BHLHE41, CDV3, STRBP, ZC3H12B, SNTB1, RBM25, WASF2, TRAPPC6B, RBAK, EXOC8, SLC22A15, CC2D1B, ZBTB43, YOD1, HNRNPH1, MTCL2, KDM5A, KITLG, MINDY3, ZSCAN23, KLHL15, AIMP1, TRAK1, KATNAL1, BLTP3A, QSOX2, BTBD7, SCML2, RFFL, CHRNA3, PTBP3, SH3BGRL2, PRTFDC1, TSPAN11, HS2ST1, HAUS5, LGI2, TMOD3, PPP1R12B, EVI5, SEPTIN6, GLIS3, PDE10A, POM121C, ZNF507, FAM8A1, GPRIN3, PPP6C, SDK1, PNN, MXI1, KLHL3, EPG5, ULK1, MAP7, SASH1, CEP120, OTUD1, NRXN3, NONO, PHC1, ARHGEF37, C5orf15, ERC1, FAM120C, WIPF3, ZNF367, STOM, UBASH3B, ANKRD13A, EEIG1, RAP2B, PCNP, TRAPPC8, PAK1, INO80D, CCDC141, HIF3A, PHF8, SRRM4, MYO6, MIB1, SREK1, ANKRD52, HLTF, TRIM14, TBC1D20, PALM2AKAP2, ANGPTL2, C5orf47, ATP8A1, TRAF7, POU4F2, DCAF12, NEURL1B, CLIC5, SORBS2, ZNF704, SLC4A7, TCF7L1, CDH2, SLC35F6, SCN3A, DNA2, RIMKLB, SRPRA, CGN, PTP4A1, BAG5, MAPK8IP3, LGALS8, SLC6A2, MYL12A, PAFAH1B1, CDK18, GNPDA1, GOLGA1, PDE3A, SNX27, PRKCB, CPD, MUC13, TMEM101, GFPT1, VPS41, KBTBD6, SAR1B, ASCC2, SLC1A2, MAP1B, PRKN, BTRC, PPIL3, HSPA14, LARS1, SYTL4, PRKAB1, ZNF22, PPP1R12A, JAM3, RAB33B, SLC48A1, SEPTIN11, IQSEC1, E2F7, MKLN1, GNAO1, NABP1, GATAD2A, USP25, EMCN, PDGFD, ARIH1, RASD2, FGD4, TPM3, ARHGEF9, PPP1R10, RBMXL1, ZFP91, RABGAP1L, KIAA0930, SYNGR2, TMEM26, SEPTIN10, SLC35C1, NCK2, RRP15, TRIM8, ETV1, ZNF594, ATF7IP2, ST3GAL1, MOB1B, CAMK1G, PIM1, PIGN, RIGI, SEMA3D, RASGRF1, ZMYM5, CAP1, CCDC198, FBXO11, MRO, WDFY1, ZNF343, RSF1, TSPAN5, PRPS1, EREG, NFATC2IP, FSD1L, MCL1, RANBP2, PDS5A, B4GALT6, RAD21, MYO5A, RAB14, NLRP8, NEBL, RIPPLY3, L1CAM, C1orf226, RBMS3, PHB1, PAPPA, DESI2, SENP6, SNX30, ANOS1, PRRT2, SOAT1, ZDHHC15, SNU13, SMAD3, TSHZ3, NUDCD3, SLC12A4, STX3, SENP5, NR3C1, SHROOM4, ATF7, MDM2, TVP23A, VDR, ANGPT2, SHANK2, MGLL, MIMS2, DOK6, PCDH19, GPR107, MRPS10, PELI2, IL17RD, ZNF831, RORC, SLC6A8, NUDT21, ADAMTS12, HIVEP2, SLC2A2, SMAD5, MTSS1, ARHGAP31, FAM117B, PPP4R3B, SUPT7L, IRAK2, TTC14, POPDC1, PAIP2B, ING5, HOXD1, KIF14, SOWAHA, KDSR, ONECUT2, RIT1, GIT2, GPD2, HNRNPLL, FZD5, SLITRK4, NOS1, ZNF629, TFCP2L1, FCHSD2, ATP9A, UBE2H, BOD1L2, XPR1, CNOT7, DDR1, TXLNA, EDA2R, CD99L2, ADAM12, AGPAT4, ATG2B, MEIS2, CCDC50, WARS2, DPY19L3, SLC30A7, IKZF2, ZNF546, DNAJB12, ATP11A, CXCL9, MAMLD1, CDC14B, ARF1, MCC, BAG4, SZRD1, FGD6, DYNLRB1, AKT3, CYP8B1, DNAJC27, APBB2, APH1B, MAST4, BTN1A1, COPS7B, KIAA1549, CHST8, PDE8B, PRDM1, STAT3, MGRN1, GNG12, DAB2, IRF6, CSRP1, MAP3K2, SSR1, ZNF268, THBD, FREM1, HGSNAT, BPNT2, OAZ2, ST6GAL2, RELA, TFPI, GOLPH3, BCL11B, DNAJB5, TK2, PDPR, KLF12, SHTN1, CD160, SOX11, TMEM106B, CDK6, AGGF1, SLC16A2, TTPA, DISP3, CLTCL1, OLFML2A, LDLRAD4, FBXO41, SNED1, CLASP1, NCOA3, THUMPD1, NUCKS1, DYNC1I2, SYT11, PI15, C19orf25, HMBOX1, ATF6, RAD50, GUCA1A, SPTSSA, CLCN5, ZNF177, HMGB3, PPIE, NIBAN1, IRAK3, TRPC5, TGFBR1, NPAS2, ZNF3, MSI2, KANK1, GSPT1, ESRRG, PPP2R5B, RGS5, SP1, POMT2, RUSF1, RAB11A, LPP, SLC22A23, ANXA6, RAC1, GRSF1, ZBTB44, PCSK6, SCN2B, RAB2A, PDPK1, MXD1, SEC62, KIAA0232, C15orf61, KCTD2, SEPSECS, ATP2B2, TRMT10A, MIER3, NCK1, DAZ3, TSC1, TNRC6C, GSS, CAV1, PBX1, FAM78A, UTP14C, DENND5B, PPP2R3A, MCF2, FKBP5, DCAF11, TMED7, FREM2, GPR61, PURB, DNAAF9, ATP11B, ETFA, PPP1R16B, SPATA18, CCNG2, PBX3, MYD88, IVD, GRB2, GRM1, CDR2L, TANC2, WIPF1, RUNX2, TRIM67, ZBTB11, LRP11, CTIF, RNF8, RALA, RP2, PYGO2, SALL2, FKBP1A, KIAA0513, TASOR2, RNF26, CHSY1, GABRB2, CACNB1, PRR29, CAMK2D, MTAP, PRPF38A, ZNF445, RAB43, PPARGC1A, LZTFL1, FGF11, RNF216, ANKRD12, MTDH, RAB11FIP2, ATXN1, C5orf22, TOX4, CACNG7, LCOR, MTMR12, BTBD3, EARS2, ZNF286A, NAA40, MOCS2, MFAP5, NAP1L5, PPIL6, PRICKLE2, YES1, SLC16A1, CCND2, IPO7, HIP1, SYNCRIP, ABI2, BEND4, CELSR3, TBC1D30, CCDC117, RC3H1, PCCB, ARPP19, SRF, ZNF229, CALD1, MGAT4A, DAZ4, CILK1, BNIP3L, CD2AP, ETS1, POGZ, SAMD4B, CHMP7, SETD5, WDR19, MAP7D2, AK4, THAP2, STK24, UBFD1, TRIP11, LMBR1, RNF150, TOM1L2, GARRE1, WDR33, DNER, KRTAP2-3, CNOT6L, FFAR2, HECTD2, SLC16A12, STS, DRP2, TSC22D3, INSC, DHX36, MANEAL, TTBK1, KREMEN1, SPCS3, PLPPR1, SON, CDS2, GPCPD1, WDTC1, BCAT1, KATNB1, EBF2, E2F3, DCUN1D3, EYA4, PTPRT, NDP, BRWD3, PARP8, YBX2, WARS1, DCAF16, PEX2, NDRG3, YPEL2, USP15, NALF2, FHIP2A, USF3, CCDC152, STUM, KCNAB2, ISY1, ATP2B4, WDR82, SLC26A9, ZNF615, WWC2, OXSR1, RNF213, SORCS2, TACC1, GOLPH3L, CALM3, NAA15, RHOBTB1, DNALI1, NR4A2, CAMSAP2, IL6ST, AP3S2, SLC6A6, POLR1B, CKAP5, EMC7, MCM6, TOR1AIP2, TC2N, XKRX, HLA-DRB5, CRKL, MYRF, SOX7, TCF4, LAMP2, SLC39A9, SYT9, CCDC71L, CEBPG, KIAA1958, CLOCK, POLDIP3, NPNT

Column: oncotarget-09-10402-s003.docx-0-gene
Genes (21): SMARCC1, SOX4, FOXQ1, ETS2, MMP9, BMI1, ARF1, AQP1, GNAI1, RAC1, LAMP1, NRP1, CRKL, MYC, TRPC5, NFATC3, FCGR1A, AQP4, E2F1, STAT3, FASN
